Paper: PMC4792280
Source: Rummagene, which extracts columns of genes from supplementary tables. Genes are given as human symbols even where the study used another organism, and not in the table's order.

Column: main.nxml--Symbol
Caption: that contained a mix of 48 pairs of primers specific to genes listed in **Table 2**  Genes selected for single gene expression analysisPTPRCaPECAM1aCD34aENGaMCAMaKDRFLT1TIE1THBDVWFTEKACTG2EPHB2EPHB4VEGFATGFB1PCNACATSGK1ANGPT1ANGPT2HIF1ANR4A1ALOX5CD44ACEIL6IL8VCAM1ICAM1TBXAS1NOS3CCL2SELPPTGS1PTGS2MMP2MMP9MMP14SERPINE1TNFITGA7TIMP1TIMP2FN1TNCSCELPPL
Genes (48): ACE, ACTG2, ALOX5, ANGPT1, ANGPT2, CAT, CCL2, CD34, CD44, CXCL8, ENG, EPHB2, EPHB4, FLT1, FN1, HIF1A, ICAM1, IL6, ITGA7, KDR, MCAM, MMP14, MMP2, MMP9, NOS3, NR4A1, PCNA, PECAM1, PPL, PTGS1, PTGS2, PTPRC, SCEL, SELP, SERPINE1, SGK1, TBXAS1, TEK, TGFB1, THBD, TIE1, TIMP1, TIMP2, TNC, TNF, VCAM1, VEGFA, VWF
